Paper: PMC13730272
Gene lists read by software from the paper's tables and supplementary files (Rummagene). Names were converted to human gene symbols, whatever the organism studied; row order is not kept.

Column: v1.xml-Table_1-Gene
Genes (10): SRR, CFDP1, TMEM116, LPL, SLC22A3, PHACTR1, SEMA5A, AIDA, MTAP, MAPKAPK5

Column: v1.xml-Table_2-Unnamed_4
Genes (5): AIDA, LPL, PHACTR1, SEMA5A, CFDP1
